Paper: PMC5675811
Gene lists read by software from the paper's tables and supplementary files (Rummagene). Names were converted to human gene symbols, whatever the organism studied; row order is not kept.

Column: v1.xml-Table_1-Disease; v1.xml-Table_1-Gene
Genes (8): ATP13A2, CLN5, CLN6, CLN8, CTSD, MFSD8, PPT1, TPP1
